Gene lists read by software from the paper's tables and supplementary files (Rummagene). Names were converted to human gene symbols, whatever the organism studied; row order is not kept.

Genes (10): ATP5PF, F10, F11, F12, F2, F3, F5, F7, F8, F9
Column: 40359_2025_3323_MOESM1_ESM.docx-0-Variable

Paper: PMC12465262
